Paper: PMC8100106
Source: Rummagene, which extracts columns of genes from supplementary tables. Genes are given as human symbols even where the study used another organism, and not in the table's order.

Column: 41467_2021_22810_MOESM3_ESM.xlsx-Fig_S1a-Unnamed_0
Genes (6): F9, BAG6, HSPB8, F10, UBA7, F8
